Paper: PMC12505095
Gene lists read by software from the paper's tables and supplementary files (Rummagene). Names were converted to human gene symbols, whatever the organism studied; row order is not kept.

Column: gutjnl-74-10-s001.docx-2-CCI_score
Genes (7): C2, C6, C5, C4A, C9, C7, C3
